Source: Rummagene, which extracts columns of genes from supplementary tables. Genes are given as human symbols even where the study used another organism, and not in the table's order.

Genes (7): KIF11, KIF15, KIF18B, KIF20A, KIF2C, KIF4A, KIFC1
Column: 41598_2023_36842_MOESM1_ESM.docx-0-Gene_symbol
Caption: \usepackage{amsbsy} \usepackage{mathrsfs} \usepackage{upgreek} \setlength{\oddsidemargin}{-69pt} \begin{document}$$\mathrm{logrank p}-\mathrm{value}$$\end{document}logrankp-value of each kinesin is detailed in Supplementary Table **S1**  Supplementary Information 1

Paper: PMC10276827
